Source: Rummagene, which extracts columns of genes from supplementary tables. Genes are given as human symbols even where the study used another organism, and not in the table's order.

Genes (10): IFNA1 IL10 IL13 IL1B IL2 IL4 IL5 IL6 IL7 TNF
Column: eoab035_supplementary_data.xls-4_Female_by_parasite-Cytokine; eoab035_supplementary_data.xls-5_Female_eosinophil-Cytokine; eoab035_supplementary_data.xls-6_Male_by_parasite-Cytokine; eoab035_supplementary_data.xls-7_Male_eosinophil-Cytokine
Caption: Th2-suite included IL-4, IL-5 and IL-13 [48]. We ran parallel analyses with broader categories (**Supplementary Table S10**)  Click here for additional data file

Paper: PMC8634526
